Paper: PMC9740369
Source: Rummagene, which extracts columns of genes from supplementary tables. Genes are given as human symbols even where the study used another organism, and not in the table's order.

Column: aging-14-204396-s005.xlsx-Sheet1-Unnamed_1
Caption: the upstream sequence of LINC00629 using JASPAR software and identified 144 candidate transcription factors (**Supplementary Table 4**)
Genes (137): EVX2, HIF1A, HOXA7, HOXB4, DUX4, KLF3, CUX1, ZNF740, KLF11, HOXA4, LMX1A, YY1, HIC2, FOXA1, NKX6-1, MEOX2, MGA, HOXB3, ASCL1, HOXC4, EOMES, NKX3-1, NKX3-2, NRF1, MEIS3, HOXB6, NEUROD2, HES1, NFIC, KLF14, FOXD2, GSC, FLI1, DMRT3, BARHL1, ISX, KLF15, HOXB7, MNX1, NOTO, NKX2-5, NFIA, MSX1, FOXC2, NR2C1, ARGFX, CUX2, HOXB5, ZNF263, DLX5, ETV5, DMRTA2, HOXA10, E2F6, LBX1, HOXB13, HOXA5, MYB, KLF5, HOXD8, FOXA2, NKX2-3, HAND2, ISL2, ZBTB18, VEZF1, CTCFL, ETV4, DLX6, HOXD4, EMX2, FOXP1, EGR1, ESX1, GCM2, HOXD13, NKX6-2, LHX2, FOXC1, E2F4, EMX1, KLF4, NFKB1, IRF6, KLF6, FOXI1, VDR, NR4A1, NR1H4, HOXD9, NFATC4, KLF2, ZNF384, EHF, LMX1B, ATOH7, MSX2, ELK4, HOXA2, BARX1, NKX2-8, E2F2, KLF9, HOXB8, BARX2, FOXB1, E2F1, AR, NFATC2, GSX2, FOXO6, KLF16, YY2, FEV, MAZ, FOXO3, ZNF148, KLF10, HOXD3, MEIS1, FOXL1, HESX1, GSC2, NKX6-3, HOXA13, FOXA3, NFIX, ETV6, MEIS2, HMBOX1, GRHL1, HOXB2, NR1I3, BARHL2, FOXO4, HOXA1, CDX1

Column: aging-14-204396-s004.xlsx-Sheet1-Supplementary_Table_3_The_altered_transcription_factors_identified_by_RNA_sequencing_analysis
Caption: data in Figure 3 and found 168 significantly altered transcription factors (Figure 5A and **Supplementary Table 3**)
Genes (166): GLMP, ESRRB, ZNF408, ZNF211, ZNF784, MEF2D, PAX5, SPDEF, ZNF180, ZNF644, OSR1, ZNF418, ZNF517, MYRFL, ZNF699, ZNF578, SOX2, L3MBTL1, ZNF23, ZNF511, YBX1, ZNF852, ZNF791, GLI3, CC2D1A, ZNF525, BATF2, ZNF77, ZNF383, ZIK1, HOXA6, EGR4, NR5A1, ZNF415, ZNF574, BNC1, ZNF57, KLF12, ZNF557, TEAD3, MEIS1, ZNF213, KLF10, ZNF317, OVOL2, NHLH1, ZNF382, ZNF563, JUNB, MNT, ZNF350, PAX6, SIX4, SOX15, ZNF16, ZNF841, EGR3, ZNF623, ESR2, ZEB2, ZFP30, TFCP2L1, ZSCAN21, ZNF778, ZBTB43, ZNF713, ZNF485, CEBPD, ZNF805, ZNF75A, ZFP90, ZNF121, ZNF534, ZNF814, ARID3A, TBR1, NKX3-1, ZNF727, ZBED2, PAX8, PARP12, FOXO6, GCM1, HNF1B, ZNF555, HOXB9, ZNF596, DLX3, PBX2, TFAP2E, ZNF845, ZNF575, ZNF565, ZNF787, FOXD4L3, ZNF580, ZNF7, GTF2IRD1, ZNF567, NR4A2, HES6, ZBTB42, ZNF513, EGR2, GATA6, NPAS2, BHLHE40, TCF7L1, ZNF3, ZSCAN31, ETV1, ZNF850, ZNF41, CARF, ZNF641, MTF1, KLF14, THAP2, ZNF556, SMAD6, ZNF665, FOS, ARID3C, ZFHX2, ZNF14, SOX4, LBX1, THAP10, ZNF333, ZBTB34, ZNF416, SALL2, ZSCAN12, ETV3, ZNF547, ZNF571, ZNF554, RCOR2, HES7, EGR1, SP110, GMEB1, NR4A3, ZNF629, L3MBTL3, ZNF550, MAFG, PIAS3, CNBP, ZNF425, CSRNP1, ZNF250, HIVEP1, FOXD4L6, ZNF560, FOSB, ZNF133, ZNF441, NR4A1, ZNF880, ZNF581, HIC1, FOXL2, FOXA1, FOXD4L1, SOX18

Column: aging-14-204396-s004.xlsx-Sheet1-Unnamed_1
Caption: data in Figure 3 and found 168 significantly altered transcription factors (Figure 5A and **Supplementary Table 3**)
Genes (167): ZNF7, ZNF250, TBR1, ZNF525, CC2D1A, ESRRB, ZNF57, RCOR2, L3MBTL3, ZNF580, ZNF805, FOXA1, CARF, ZNF425, FOS, ZSCAN21, ZEB2, ZBTB42, HES7, FOSB, ARID3A, PIAS3, ZNF554, CEBPD, ZNF567, ZNF557, JUNB, KLF14, ZNF77, PBX2, ZNF3, ZNF534, ZNF565, ZIK1, ZFHX2, ZSCAN12, ZNF382, ZNF699, FOXL2, ZNF14, SALL2, ZNF574, SOX2, MAFG, ZNF778, ZNF547, ZNF787, ZNF784, HOXA6, MEIS1, ZSCAN31, MEF2D, NKX3-1, ZNF415, HOXB9, ZNF513, NPAS2, ZNF629, MTF1, PAX6, CNBP, ZNF575, THAP2, ZNF418, ZNF180, ZNF791, ZNF121, MNT, FOXD4L1, ESR2, GLI3, ZNF623, ETV1, BATF2, HIVEP1, GMEB1, HNF1B, NHLH1, ZNF333, ZNF16, ZNF560, PAX8, SOX4, BHLHE40, KLF10, EGR2, ZNF383, BORCS8-MEF2B, FOXD4L6, ZFP30, ZNF713, YBX1, ZNF41, THAP10, ZNF485, ARID3C, OVOL2, ZNF441, SOX15, ZNF641, TCF7L1, DLX3, KLF12, PAX5, NR4A3, ZNF317, ZNF408, ZNF555, EGR1, ZNF596, ZNF556, OSR1, GLMP, ZNF416, SOX18, ZNF814, SP110, CSRNP1, TEAD3, NR4A2, EGR4, ZNF511, SPDEF, ZNF350, ZNF213, GCM1, HIC1, ZNF211, MYRFL, ZNF550, ZNF644, ZNF23, ZNF581, TFAP2E, ZNF665, GTF2IRD1, EGR3, NR4A1, PARP12, ZNF727, ZNF578, ZBED2, SMAD6, BNC1, ZNF75A, L3MBTL1, TFCP2L1, ZNF852, FOXO6, ZNF845, ZNF850, HES6, ZBTB34, ZBTB43, ZNF563, NR5A1, ETV3, SIX4, ZFP90, FOXD4L3, ZNF571, ZNF880, ZNF133, GATA6, ZNF517, LBX1, ZNF841
